Gene lists read by software from the paper's tables and supplementary files (Rummagene). Names were converted to human gene symbols, whatever the organism studied; row order is not kept.

Genes (16): CD86, ICAM1, CD58, CD80, HHLA2, ICOS, CD2, CD40, FASLG, PDCD1LG2, CD28, LAG3, CD40LG, ITGAL, IDO1, ICOSLG
Column: sj-docx-2-tct-10.1177_15330338211052152.docx-0-Gene_symbol
Caption: sj-docx-2-tct-10.1177_15330338211052152 - Supplemental material for Higher Expression of WT1 With Lower CD58 Expression may be Biomarkers for Risk Stratification of Patients With Cytogenetically Normal Acute Myeloid Leukemia  Click here for additional data file

Paper: PMC8573474
